Paper: PMC9115956
Gene lists read by software from the paper's tables and supplementary files (Rummagene). Names were converted to human gene symbols, whatever the organism studied; row order is not kept.

Column: 40104_2022_709_MOESM1_ESM.docx-0-Gene
Caption: for 1 min at 60 °C. Primers were designed using Primer Premier 6 software (**Table S1**)  Additional file 1: Table S1. Sequences of primers for RT-qPCR. Table S2. Methionine requirements of Pekin ducks from 15 to 42 days of age based on linear broken-line models
Genes (11): FASN, LPL, CD36, PNPLA2, FABP4, ALB, SLC27A5, ACSL5, ACADM, FABP1, LDHA

Column: 40104_2022_Article_709.nxml--Gene_name
Caption: enrichment analysis of differentially expressed proteins, 35 pathways were significantly enriched (Fig. 3d; Table S**4**)  The main differentially expressed proteins in liver of Pekin ducks induced by dietary methionine deficiencyFABP1ACSL5SLC27A5/FATP5ACBPALBSCP2ANAPL_13096ACOX1HADHAHADHACADMANAPL_02624ALDOBNDUFS1ETFAETFDHDLDDLATANAPL_09620IDH1ACLYMDH1MDH2GAPDHPGK1FBP1TPI1LDHALDHBHMGCS2
Genes (25): MDH1, SCP2, HADHA, PGK1, ALDOB, ETFA, MDH2, LDHB, GAPDH, ACSL5, DLAT, IDH1, HMGCS2, LDHA, ALB, HADH, ACLY, ACOX1, FABP1, DLD, ETFDH, TPI1, NDUFS1, FBP1, ACADM
